Source: Rummagene, which extracts columns of genes from supplementary tables. Genes are given as human symbols even where the study used another organism, and not in the table's order.

Genes (83): ABL1, AFF3, AKT2, ALK, APOBEC3B, ARHGEF10, ATR, BCL6, CASP8, CASP9, CBFA2T3, CDH1, CDK12, CNBD1, CNTNAP2, CNTRL, CSMD3, CTNND2, CUX1, DDR2, DNM2, EBF1, ELN, EPS15, ERBB2, ERBB4, ERC1, ERG, EXT1, FANCA, FANCD2, FGFR4, FHIT, FLT3, FLT4, FOXP1, GPC5, GRIN2A, HEY1, HIP1, ITGAV, KDM6A, KIF5B, LPP, MAP2K2, MAP3K13, MECOM, MET, MRTFA, MUC4, MYC, NBN, NCOA2, NCOR2, NRG1, P2RY8, PBRM1, PDE4DIP, PPFIBP1, PRDM16, PRKCB, PTK6, PTPRD, PTPRT, RBM10, RGS7, RNF213, ROBO2, SDHA, SND1, SRC, STAG1, STAT3, STAT6, TCF3, TERT, TET1, TFRC, THRAP3, TNC, TP63, TRIM33, TSHR
Column: supp_gr.260497.119_Supplemental_Table_5.xlsx-SKBR3-COSMIC
Caption: Supplemental Material

Paper: PMC7545150
